Paper: PMC9582932
Source: Rummagene, which extracts columns of genes from supplementary tables. Genes are given as human symbols even where the study used another organism, and not in the table's order.

Column: fonc-12-952290.nxml--Gene_symbol
Caption: SCO1, SCO2, COX11, and COX19. The copper-related functions of these genes are summarized in **Table 1**  Summary of copper metabolism-related cell deathSLC25A3SLC25A37SLC31A1FDX1DLATLIASATP7AATP7BCOX17SCO1SCO2COX11COX19
Genes (13): ATP7A, ATP7B, COX11, COX17, COX19, DLAT, FDX1, LIAS, SCO1, SCO2, SLC25A3, SLC25A37, SLC31A1
